Paper: PMC8748862
Gene lists read by software from the paper's tables and supplementary files (Rummagene). Names were converted to human gene symbols, whatever the organism studied; row order is not kept.

Column: 41467_2021_27847_MOESM7_ESM.xlsx-Altered_survival_genes_mRNA-Survival_genes_mRNA_identified_by_polysome_profiling
Caption: by polysome profiling on cells treated with 10 µM or 50 µM 5-FU for 2**4**  Supplementary Data 4
Genes (27): ANGPTL4 BAX BTG2 CDK5R2 CDKN1A CDKN2D FAS FZD9 GPX1 HYAL1 ICAM1 IFI6 MAPRE3 NRP1 OVOL1 PLAUR PLK3 RRM2B SDC4 SERPINE1 SFN SIRT2 TGFA TGM1 TNFRSF10B TRIAP1 WNT4

Column: 41467_2021_27847_MOESM7_ESM.xlsx-Altered_survival_genes_mRNA-Unnamed_1
Caption: by polysome profiling on cells treated with 10 µM or 50 µM 5-FU for 2**4**  Supplementary Data 4
Genes (18): AURKA BRCA2 CCNB1 CIT CPAP DDX11 DLGAP5 ESPL1 GEN1 GPER1 L3MBTL3 PLCG1 PSRC1 SACK1D SLF1 SOX4 TBCD YTHDC2

Column: 41467_2021_27847_MOESM7_ESM.xlsx-Altered_survival_genes_mRNA-Unnamed_3
Caption: by polysome profiling on cells treated with 10 µM or 50 µM 5-FU for 2**4**  Supplementary Data 4
Genes (38): ANGPTL4 BAX BCL2L11 BDKRB2 BTG2 CDK5R2 CDKN1A DDIAS E2F7 FAS FOXA1 GPX1 HMOX1 ICAM1 LATS2 MAPRE3 NFATC2 NR3C1 NRP1 OVOL1 PINK1 PLAUR PLK2 PLK3 RGCC RRM2B SDC4 SERPINE1 SFN SIRT2 TGFA TGM1 TMOD3 TNFAIP3 TNFRSF10A TNFRSF10B TRIAP1 WNT4

Column: 41467_2021_27847_MOESM7_ESM.xlsx-Altered_survival_genes_mRNA-Unnamed_4
Caption: by polysome profiling on cells treated with 10 µM or 50 µM 5-FU for 2**4**  Supplementary Data 4
Genes (30): ASNS AURKA CCNB1 CDC25B CDC25C CHD4 CIT CPAP DDX11 DLGAP5 DNMT3B ESPL1 EZH2 GPER1 HNRNPU HSPA1B HSPA2 KIF14 L3MBTL3 NDC80 PLCG1 PSRC1 RACGAP1 RTEL1 SACK1D SLF1 SOX4 STRADB TBCD TRAF2
